Gene lists read by software from the paper's tables and supplementary files (Rummagene). Names were converted to human gene symbols, whatever the organism studied; row order is not kept.

Genes (1091): SRSF2, PFKFB2, GTF2H4, SAP18, MAOB, NKD1, SNRPF, HNRNPK, ITGB7, SNRNP27, UBE2Q2, RRM1, POLR2L, YWHAG, RNASEH1, KEAP1, RASGRP3, ERBIN, RAD54L, CD99L2, PLA2G4E, POLR2F, PLCB4, THRA, ABCB8, ORC2, ANGPT4, DDB1, NECTIN1, RPA1, LRRC4B, ALCAM, BEX3, PPIL1, MPZ, BDNF, PRPF31, GSTM4, FADD, POLD2, KLHL13, INSR, POLB, STAT5A, GTF2H2C, MAP2K4, IKBKE, PABPC1L, ITPA, IRS1, LLGL1, ABCA6, IRAK4, EIF4A3, DHX16, ENPP1, SF3B6, FMO4, IFNB1, PARD3, HLA-B, RPS6KA4, CDC14B, TNFRSF10A, PGD, UMPS, PIP5K1A, WWP1, RHOA, STK3, TCF7, NFATC1, CCL28, ADH5, CASP3, SESN2, SELL, CCNA1, PAK3, IGFBP3, POLM, STAT5B, DVL2, SMNDC1, HSP90AB1, NCF1, CYP2S1, TNFRSF11A, CLDN1, UBE2L6, STING1, GGT6, ADCY3, ETF1, E2F4, CCND2, XRCC6, CHEK2, ELOC, SUGT1, PABPC5, FGR, IFNGR1, POLR1C, TP53I3, KIDINS220, CASP6, ANPEP, INPP5K, PPP2R5A, PARP4, ITGB2, HLA-DPB1, MAD2L1, MSI2, PPP1CB, GLS, SGK1, CD72, CNTNAP1, NF2, FMO5, CCNH, SLC2A4, WNT11, HBS1L, AXIN1, PPP2R1A, GSTM3, PELO, DPYS, BECN1, INPP5B, PARD6A, GRK5, RPS6KA1, UBE2D3, SF3B1, PRPF40A, ATP2A2, SRC, PPP3CA, SMAD2, SERPINE1, UPP1, ABCC10, POLA2, SNRPC, GRK7, CRKL, SNRNP70, PRPF38A, PCBP1, CDH2, UBA2, RASSF1, PFKFB4, CXCR1, CCND3, PARD6G, E2F2, GSTP1, RAD23A, ABCB7, GPX4, MUTYH, GTF2H2, CREB3L2, MMP9, ATG4A, RBL1, IFNGR2, ABCA8, CDK7, RFC1, NTNG2, PARD6B, GGCT, CD8A, RPA3, EDN1, CDKN2C, UBE4B, MGRN1, SMC1A, PTPRM, MAP2K6, IL6, ENO2, UBOX5, TNFSF10, BCL2, RXRB, DAZAP1, AKR1C1, GPX8, SF3A2, DAPP1, FOXO3, AIM2, PIAS4, CXCL1, SHC3, RELB, TEAD4, TNFRSF1B, IRS2, RBMX, YWHAH, BCL6, PRKAB2, MAP2K1, IKBKG, PRKCE, ATM, RAC1, PIP5K1C, NRXN2, ABCD1, PI4KA, PDHA1, POLD1, SH2B3, SNRPD1, GCLC, MED16, SMC3, UBE2H, MAD2L2, TIAM1, TRAF6, PTEN, WTIP, CD276, ITPKA, ATG4D, HLA-G, ABCA12, ROCK1, PHF5A, PRKCA, CSF1, FOXO6, FOXO1, CALML3, FBXO25, AOX1, VEGFA, DGKG, BCL2L11, PIK3C2G, SMURF2, EI24, NGFR, RFC2, CARD9, PTK2, APEX2, SESN1, TGFB2, MED4, SFN, CLDN3, MAVS, LIG4, MYD88, HERC4, AMOT, SART1, PRPF38B, SLC2A1, PAK4, PPP2R3A, BIRC3, SPN, IL1RAP, UBE2I, IGF1R, BUD31, MLKL, CCDC12, VTCN1, BID, GTF2H5, GSTK1, NXT2, S1PR1, UCK2, HSPA1A, RCAN2, PIP4K2B, PABPC1, CSNK2A2, CETN2, PKMYT1, BAX, KAT2B, FZD7, CALML5, PSEN2, CYP1B1, PDCD1LG2, SLC9A1, PLCD3, ANAPC5, GPX1, CLDN15, PRKACA, TNFSF11, IL15RA, ALDH1A3, HLA-A, UBE2NL, NGF, PFKFB3, CDC27, SORT1, MKNK2, CSNK2A1, PABPC4L, SNU13, GAPDH, SKP2, NECTIN3, NTRK2, IL18R1, PRKAR1A, PLCB2, ABCB4, IRF1, TAB3, GSPT1, PIAS3, NUDT21, EGLN1, CARD11, BMP8B, PABPC3, SF3B5, JAM3, GAB2, PTPN11, JAG1, GRK6, CCND1, GADD45A, CSF2, SNRPA, MUS81, GGT1, TBK1, VEGFC, CFTR, GNB3, TNFRSF10C, CNTN2, SIN3A, CHERP, ATG4C, CDKN1B, CDC26, TH, GLG1, GTF2H3, RPS6KB2, ALDOA, FMO3, PDPK1, CBL, RPS6KA6, STAT3, RASGRP1, WWC1, DCLRE1C, CDC6, TBC1D4, THOC2, BCL10, ATP1B3, CARD6, HERC3, SRSF9, PI4K2B, INPP4B, TDG, POLR3D, ABCA5, POLR2H, THOC1, TREX1, LSM4, NOD1, MGST2, BCL2L1, SESN3, SNRNP40, ITPR1, FYN, XRCC4, TCF7L2, TF, POLE3, UBE2D4, ABL1, NECTIN2, HSD11B1, TK1, GLI2, XPA, ACP6, PDK1, HKDC1, HPRT1, CREB3L1, GTF2H1, YWHAE, BRCA2, PFKP, CUL1, UBE2Q1, POLR3A, RHOBTB2, PRKAA1, CTNNB1, PPIH, TRAF5, MED27, UBE4A, SOCS5, DNM1L, NLK, TOP3A, NLRP3, SOCS6, PGAM5, PRDM4, SDC1, UPB1, CAT, SYNJ2, NEDD4, LSM7, ARAF, CREB3L3, CSTF1, HLA-DQB1, NCOA1, PLA2G4A, PYM1, UPF1, CD22, PLK1, ANGPT1, GABARAPL1, TOP3B, ICAM1, TGFB1, CXCL2, PIK3R3, ABCC9, CD81, UBE3C, TNFAIP3, GSS, SLC16A2, POLR2E, ORC1, LCK, NTF3, IL15, CCNE1, PLA2G4B, PRKAG1, CDC7, TXNL4A, UPF3B, CDC16, SMUG1, ACTB, OCLN, CASP10, HMOX1, DVL1, ITGB1, CCL2, PPP3R1, NOD2, EFTUD2, ARHGDIA, CASP7, PPP3CB, SMG7, RELA, SNRPE, GGT5, PPP2R2A, EME1, GSTO2, GSTA4, SOCS2, SRSF4, POLR3K, JAM2, IL18, PPP2R2C, UBE2R2, STUB1, STK11, TRAF2, NAA38, TSC2, LYN, WBP11, ATG12, ATP1B1, NAT1, ALDH3B2, CDC42, DGKI, ATG13, PPIE, SRSF7, SELPLG, HLA-DMA, CDIPT, CXCL3, AXIN2, ERCC6, TAP1, MAPKAPK2, PLCB3, NCBP1, FZD6, HSP90B1, RPA2, ORC3, UBE2S, HDAC2, IFITM1, IL6R, DDX42, MAOA, TRAF1, MAPK3, MAP2K2, POLE, RAC3, PRKDC, ADCY6, ADCY7, RPS6KA2, CXCL12, CCL27, STAT2, ERC1, PRPF4, INPP4A, TRA2B, CUL4A, CCL5, ROCK2, E2F1, ITGAM, GMPS, PSTPIP1, SLC16A10, CBLC, USP39, WWP2, OGG1, TRIM37, CDC40, NXT1, LIG1, TRIP6, CARD8, GLUD2, PAPOLG, SRSF6, GNAI3, NCAM1, CLDN18, LSM2, RHOBTB1, CSTF2, DHDH, FBXW7, BUB3, CCNE2, HK2, GNG12, WNT7B, RAP1B, CCNG1, BIRC6, AIFM1, PPP2R2B, CPSF3, PRPF3, ATG7, WEE1, CDA, MPZL1, PLCG2, POLD4, PIP4K2A, ABCA1, ULK2, RIPK1, ABCA7, TP53, RFC4, CCL22, PIGR, PIK3CD, PXN, DGKZ, STAT1, BMP7, WDR33, THBS1, SSBP1, DET1, CLDN9, CRNKL1, RPS6KA3, NFKB2, IKBKB, UBE2W, TNFRSF1A, CHEK1, TYMP, ABCA4, GAB1, ODC1, MSH2, MAPK14, MCM2, GADD45B, UBE2G2, INPP5D, PTGS2, MAGI2, ATG3, SDC2, MAD1L1, AKT2, STK4, ITGAV, SMAD1, RAPGEF1, IRAK1, MAG, PLCE1, GNB4, GSTO1, CXCL11, CXCR2, INPPL1, SRSF1, CBLB, DDB2, CD86, CD14, BLVRB, CUL4B, ANAPC2, WNT2B, HRAS, HNRNPU, EGLN2, TNF, CLDN23, FOXO4, CFLAR, SAE1, CASP8, RAG1, TNFSF14, EXO1, BAD, CDC34, IRAK3, GUSB, LY96, HLA-DRA, CDH15, RRM2, MCM7, ITGA4, SOX2, ITCH, ITPR2, MAPK8, STAG2, CAMK4, IMPA1, ABCG1, ARRB1, WDR82, PIAS2, E2F5, G6PD, GNAI2, JAK3, TNFRSF10B, APAF1, PRPF19, PML, CCR7, IRF3, NEGR1, PIP4K2C, NCK1, UGT1A6, ARRB2, CDH4, PRKAR2A, BIRC2, VCAM1, UBE2K, BMP2, UBE2M, SYNJ1, BIRC7, CDK6, PFKL, PTK2B, PLAU, HLA-DRB5, POLL, GLUD1, MAPK11, HUWE1, MAPK12, BRAF, CASP1, THOC3, RPS6KB1, POLE4, TAB2, GNG4, XIAP, ZNF274, BUB1B, MAGED1, PCF11, TICAM1, ITGA6, ATG10, DPYD, ICAM3, CCNA2, CDS1, MAPK7, PAK1, INPP1, PRKCQ, HLA-DOB, UBA1, PIK3C2B, PAK6, CDC20, MAPK1, NEO1, PRKX, CCNB1, UBE2Z, ANAPC10, DLG1, MAP3K1, POLD3, PTTG1, ADCY5, ABCG2, MEFV, CDC45, MYC, IL7R, UNG, BBC3, RIGI, MAPK13, PRIM1, GSK3B, GTSE1, ADCY9, PRKAG2, CADM3, PRPF8, DDX5, AKR7A2, OCRL, KLHL9, CYP2F1, BCL3, NEDD4L, MAP3K8, MPG, BLNK, PRKAR2B, MID1, DHX15, INPP5J, NLRP1, CAMK2D, BIRC5, CLDN4, ATP1A1, PIK3CB, ATF4, ID2, PRKAA2, BUB1, RFK, ULK1, SYMPK, CREB1, PERP, HSPA1L, MCM5, TIMP1, IMPDH2, EIF4E, PPM1D, UBE2J2, NFKBIE, SDC4, TGFBR2, ERCC2, DFFA, ESR1, RPS6, TAB1, WNT4, POLR3E, PRLR, HDAC1, PRPF6, AGAP2, CDS2, SMURF1, PRKACB, STEAP3, PLCG1, PMS2, PPIL2, XDH, BRCA1, CNTN1, UBE2O, PIK3CA, WNT16, POLR3C, DDX23, PAK2, ID1, UBE2D2, TFRC, TRADD, JUNB, UBA6, CADM1, VAV2, VCAN, ELOB, ANAPC11, GNG10, SHC1, CAPN2, CR2, CXCL14, NCK2, SHISA5, ORC4, NRCAM, CES2, DDX39B, PIK3AP1, ERCC8, DVL3, TLR4, HLA-C, FRS2, L1CAM, CCR10, CCL20, CXCL8, GCLM, PIK3R4, UBA7, NOTCH4, SERPINB5, EGFR, JUN, PREX1, PLA2G4C, EIF4E2, LTB, IRAK2, IL1A, DGKA, RXRA, CD274, TEAD2, G6PC3, NLGN2, CUL7, MAP3K7, ADH6, SIRT1, RASSF6, GGT7, GNG11, PIKFYVE, DLG4, GNB2, CTNNBL1, PRKAR1B, TNFSF13B, PPP2R1B, XRCC1, FZD4, HDAC3, IL1R1, SF3B4, UBE2A, MAP2K3, FZD10, CDH3, MSH3, RAP1A, EPHX1, NTHL1, RB1, CISH, WNT3, DBF4, POLR2K, SMG5, ABCC4, NFKBIB, FZD5, PPP2CA, POLA1, RAC2, CD82, SOD2, EP300, PPP2R5D, ENDOG, GNB5, NEIL1, LHB, NOTCH1, RAD50, CDC25A, CD40, MAPK10, MTM1, MCM6, LSM3, NFASC, RBM8A, CRK, PMAIP1, UPF2, ANAPC4, ARHGDIB, AQR, FLAD1, SDC3, ABCA2, JAK2, ACP3, XAB2, MED24, AKT3, PTPRF, ERCC5, FIP1L1, CDKN1C, WNT7A, EIF4EBP1, ADGRB1, DGKQ, SRSF3, BNIP3, ADAR, CAMK2B, GRK3, PATJ, HLA-DPA1, RNASEH2C, MED14, IL1B, APC2, IRF7, MDM2, TFDP2, SOCS7, NCAM2, WNT5A, CREB5, LAP3, RNASEH2A, PPP2CB, NEIL2, FZD9, MAP3K5, POLR3G, TEC, FZR1, ZMAT3, NEIL3, MLH1, SNRNP200, INPP5A, PYCARD, UBE3B, PIK3C3, ATG5, ATF2, PPP2R5B, ATG16L1, PLCD1, BPNT2, RNMT, NTF4, WNT10B, CYP1A1, NFATC2, TP73, TCERG1, PLCB1, MSH6, CUL2, ATG4B, YWHAB, NOTCH3, SOCS1, ACP5, KAT2A, CYCS, F11R, ULK3, NOX1, SIGLEC1, CCL26, ZMAT2, NRAS, CTNNA1, PLK4, PVR, PRKCD, RBM22, ABCB6, DDX46, PABPC4, NHEJ1, U2AF2, NLGN4Y, CAMK2A, BIVM, IMPDH1, CXCL9, CDC25C, DFFB, ARNT, RPA4, SKP1, SRM, UBE2G1, ERCC1, PIK3C2A, PLK2, HNRNPA3, SNRPD2, CSNK1D, ABCB1, SNRPD3, PLRG1, BCAR1, NCOR1, SMC1B, CXCL10, PGK1, TRIP12, TNFRSF10D, ALYREF, SSU72
Column: 41598_2017_19010_MOESM14_ESM.xlsx-ZsG_vs_LN1-Unnamed_226
Caption: of each CoGE related to each 8 + 2 hallmarks. See also Supplementary Tables **7A**  Supplementary table 7A

Genes (729): PGD, RPS6KA6, ADORA2A, PPP2CA, SPHK1, RASSF5, STAT5B, RASGRP1, ERCC8, BRAF, PIK3R3, GFUS, FZD5, CUL1, AGAP2, RICTOR, PLIN1, FBP1, MDM2, POLR2K, GDA, DCTPP1, DGUOK, S1PR1, LIG1, POLR2D, NFATC2, GNG12, FGF2, CDKN2C, SLC27A5, PARD6G, RAPGEF1, RRAGC, CDC27, GTF2H5, HEXA, RRM2, PLCG1, PIK3CB, RASAL3, PRUNE1, PPARA, FGF11, PRKACA, ULK3, PDE1C, RPS6KB1, ADSL, ANGPT4, RHOA, GADD45A, DBI, GNB4, GPI, NANS, CDC42, STK11, NUDT16, DPYS, POLR1E, RAP1B, BTC, PPP2R2A, APOC3, BUB1, XPA, SLC2A4, MCM6, PDGFRB, NF1, PLTP, ACOX3, INSR, SMC1B, GFPT2, FGF19, POLL, PFN1, ITGAM, POLR2A, MLST8, RGL1, EP300, BCL2L11, GMPPB, STAT5A, RASGRF1, PPARD, VASP, GART, CTNNB1, CDK7, RFC1, SFN, SHC1, POLR2G, NTPCR, ULK2, FGFR2, IKBKG, OLR1, ACSL4, ANAPC10, GLI2, PPP2R5A, WWC1, GNAI2, GUCY1A1, GUCY1A2, PGLS, CANT1, HDDC3, WNT3A, HSPB1, SIPA1L2, CDC16, SERPINE1, ABL2, NUDT5, PPP2R1B, RPA2, CCND3, PRKAA1, MRAS, YWHAH, GNG11, FBXO5, PDE2A, CAD, DDIT4, WEE1, ME1, ETS1, DLG1, PGM3, WNT16, NGFR, PRKAA2, ADCY9, RPS6KA3, CSF1R, E2F5, MAP2K6, TGFBR2, AMPD3, MAPK1, NME6, FOXO3, KITLG, CDC25A, IKBKB, STAG3, POLM, PDE4B, ENTPD3, PLA2G4A, CDK6, SIPA1, RXRA, RASSF6, RALB, MAP2K3, PIK3CA, POLR1C, CYB5R2, APOA1, GTF2H2C, DLG4, POLR1F, RELA, HPRT1, UMPS, FBXO43, NKD1, RFC2, BUB3, IRS1, SORBS1, THBS1, AXIN2, BIVM, FADS2, HEXB, ERCC6, PDE11A, GUCY2C, ADCY6, PAK3, ALDOC, PLAAT3, NANP, RXRB, ADCY7, MAD2L2, GMDS, LLGL1, SGO1, HTR7, TFDP2, PPP2CB, CYB5R1, POLA2, DERA, HRAS, PARD6B, PRIM1, AR, ANGPT1, PDPK1, PLCE1, SOX2, CDC7, DVL3, WNT5B, CDC45, TCF7L2, KIT, CYB5R3, ACSBG2, RRAGD, PLCB3, FZD1, BUB1B, NME3, TXNRD3, POLD4, SH2D2A, GMPR, PDGFA, PARD3, TKT, CMPK1, MAP2K1, CUL4B, ABL1, POLR2B, GAB1, SLC27A1, TEAD4, CA2, CCND2, CCNE2, PTPN11, WNT4, PRPS2, MOB1A, UGP2, ADSS2, RPA3, ITPR2, CAMK2D, MAPKAPK3, FCSK, ITPA, POLE, POLE3, CAMK2A, SOD2, PDE4A, GNPDA1, CA8, SMAD2, RAB5A, PFN4, ADORA2B, ACSL5, PRKAB2, TXNRD1, ORC3, DCLRE1C, SLC27A2, GNB5, ENPP1, POLR2L, PRKACB, LPAR3, MCM5, PDE6D, GNB3, EIF4E, TGFB1, APRT, AMPD2, SRC, STK4, POLD3, PFKM, F2R, SKP1, CCN2, FOXO1, TP53BP2, FGFR1, RENBP, RPE, ENTPD2, NR1H3, PFN2, POLR3D, POLD1, ELK1, ACADM, SMAD7, VAV2, SMAD1, VEGFC, AXIN1, BCAR1, GLUD2, PLA2G4E, ANAPC2, ADCY5, RASA2, PNPT1, AMOT, DVL2, MMP1, PMM1, UAP1, SSBP1, CRKL, HK2, GUCY2D, PRKAG2, PTTG1, CSF1, PLK1, CA13, BCL6, CDC14B, PLCB1, GRIN2A, ACOX2, CAB39L, EXOC2, YWHAB, MAGI1, UPRT, PLD2, TIAM1, ORC2, RASAL2, DRD2, CDC25C, POLE4, POLR2I, JUN, RRM1, NUDT9, SYNGAP1, CAMK2B, FZD2, STAG2, HDAC2, RASSF1, TXNRD2, G6PC3, IMPDH2, ACSL1, RAC2, PDE4D, MCM2, LEF1, RAPGEF6, GADD45B, DVL1, PTEN, PDGFB, SNAI2, RFC4, DTYMK, ADCY3, CCNH, NCK1, TP53, CSNK1D, AK2, ACSL3, RPA1, CDKN1B, TCF7L1, RAP1A, NLK, KDR, DCK, PXN, EHHADH, WNT11, CPT1C, RAD23A, RAB5B, ANGPTL4, FZD9, ILK, PLA2G6, DBF4, CHEK1, GNG10, ANAPC5, AFDN, CDC26, NME1, BMPR2, BMP8B, NRAS, STAT3, PRKX, PAK2, PLCG2, RGL2, ARAP3, PRKD2, RAD50, POLA1, RBL1, ENTPD1, CUL4A, GNE, WNT2B, GALK1, EFNA1, PATJ, SGK1, MAGI2, PFKL, ERCC5, PDGFD, GUCY1B1, PDGFRA, PAK6, MAPK14, RPIA, NGF, PAPSS2, TCF7, NRG1, FPR1, AKT3, E2F2, PLK2, CDC20, AKT2, CPS1, BAD, CPT1A, GAB2, HBEGF, WTIP, IL6, FGFR3, NT5C3A, CTNNA1, FOXO4, POLR1B, LPAR1, CDC6, XRCC6, WNT10B, PMM2, TNF, RAP1GAP, SLC27A4, TK1, CCNB1, RNASEH2A, FABP5, TALDO1, CCND1, POLD2, GALE, RALA, RPS6KA1, CDA, TYMS, RAPGEF5, RAG1, FYB1, EGFR, FGF13, BBC3, MAPK13, RNASEH1, SIRT1, MAD1L1, TNFSF10, POLR3A, PDE5A, ERCC1, RPS6KA2, CPEB1, GLUD1, MAPK3, FZR1, POLR2E, CCNA2, WNT7B, BMP2, PDE7B, NCK2, WNT3, SMC3, PAICS, YWHAG, ACTB, CHEK2, MAPK12, RRAGB, CMPK2, POLR3K, MAP2K4, CBLB, PPP3CB, SMC1A, IMPDH1, HKDC1, TSC2, PARD6A, GTF2H4, RB1, AK4, NAGK, FGFR4, LPAR4, PRKDC, UCK2, CAT, FARP2, LATS2, POLR2F, NF2, GTF2H2, NRG4, FBXO25, ITPR1, TGFB2, FZD4, POLR3C, RNASEH2C, POLR1H, UGDH, APC2, RRAS, STRADA, ACADL, GMPS, NME7, SKP2, CBLC, ADK, GLUL, E2F4, ALDOA, BIRC5, ID1, PTGS2, MAP2K2, GK, RRAGA, AKT1S1, NPR1, ENTPD8, RPA4, LPAR2, RAC3, PPP2R2B, PPP2R2C, XRCC4, STK3, RASA1, PLK4, UPP1, CMAS, LIG4, PRKAG1, PPP3R1, DLG2, MAD2L1, ANAPC11, CA9, FGF5, AK5, ANAPC4, PGM1, DPYD, NT5C2, EIF4EBP1, MAPK8, CA12, SCD5, PKMYT1, KSR1, NPR2, VEGFA, PTK2, GNG4, XDH, TYMP, IGF1R, ORC1, NT5E, SLC27A6, GNB2, NPL, GNAO1, MYC, PPAT, PLA2G4C, RPS6, GSK3B, MPI, DDB2, BMPR1B, CA5B, RASGRF2, ENTPD4, EPHA2, WNT5A, UPB1, NME1-NME2, G6PD, TP73, RPS6KB2, MET, PLCB4, PKM, H6PD, POLR2H, TEAD1, CBL, PGM2, PFKP, SIPA1L3, AK3, PPP3CA, BCL2L1, FPGT, HDAC1, E2F1, DDB1, ADPRM, PLCB2, GNAQ, PPP1CB, EIF4B, PPARG, FOXO6, CALML5, ITGB2, NHEJ1, SCD, PPP2R1A, GNAS, PIK3CD, TBK1, CALML3, DHODH, PAK1, ADA, NUDT2, RALBP1, NT5M, CYP27A1, PAK4, POLR3E, MAPK11, TEAD2, GNAI3, IRS2, GABARAPL1, PDGFC, CCNA1, FZD10, CCNE1, BIRC2, ATG12, SHC3, ORC4, FZD8, PDE3B, EIF4E2, RASA3, MAPK10, MAGI3, GTF2H3, GTF2H1, VEGFB, ITGB1, CD36, RASGRP3, ERCC2, ATM, NME2, FZD6, NT5C, PAPSS1, SCP2, GFPT1, CETN2, BNIP3, PLA2G4B, PLA2G12A, FGF1, MCM7, FZD7, ULK1, CTPS2, SPHK2, POLR3G, ID2, PRKCA, ARAF, CDKN1C, CRK, WNT9A, BMP7, RAC1, WNT7A, PPP2R5D, MAPKAPK2, WNT6, CPT2, MOB1B, EREG, CPT1B, IL7R, RAPGEF4, YWHAE, PPP2R5B
Column: 41598_2017_19010_MOESM14_ESM.xlsx-ZsG_vs_LN1-Unnamed_228
Caption: of each CoGE related to each 8 + 2 hallmarks. See also Supplementary Tables **7A**  Supplementary table 7A

Genes (858): CXCR1, CRKL, PLA2G4E, BMP2, GRIA1, MKNK2, PFKFB2, CNTN2, PIK3CA, COL2A1, GNAS, NEGR1, SRC, DYNC1I1, VEGFC, VEGFA, KDR, CUL1, GNAQ, TNFSF11, ADRB2, AP2A1, ATP6V0B, SLC11A1, SCNN1A, FTL, ALAS1, VCAN, IL2RB, DVL1, COX6B2, ITGB4, PPP2R5A, CSF1, CSNK1G3, PAK1, GABRA2, CACNG8, GAB2, ICAM3, SCN5A, CISH, TNNT2, IL7R, RAP1A, NOD2, CASP8, SH2D2A, IFNE, CACNA1B, RAPGEF4, RASA3, CXCL2, ATP6V1A, MAP3K7, WNT4, CTBP1, ADRA1B, STEAP1, PPP1CB, PRKX, HLA-DMA, JAK3, CSNK2A2, ADCY5, ETS1, ARHGDIA, RAMP2, LIFR, IL6, CLTCL1, NCF1, CCND2, ATP6V0D2, CXXC4, PRKACA, MMP9, NKD2, UQCR11, MAPK1, FYN, NPR2, RAB5A, STX3, PTK2B, INSR, KCNMB4, RASA1, CAMK4, EGFR, ITGA2, RRAS, GRIN2A, ATP6V1E1, PPOX, NLGN4Y, HLA-DRB5, ALCAM, FGF2, PLA2G4C, ADRA1D, IL23A, PIAS2, COX7A2, RGS2, IL6R, GNG4, THOP1, PLCG2, PLA2G4A, CBLC, IKBKB, EEF2, PRKCA, BCL3, GUCY1A1, CD38, MT1M, ATP6V0C, ABL2, FZD1, MAP3K8, ADCY3, AKT3, STAT5A, UQCRH, DYNC2LI1, COL5A2, PTK2, SLC31A1, GNAI3, PTCH1, STAM, ATP6V1B2, VANGL2, WNT7B, SPP1, PDGFD, UQCRB, PTPRF, HLA-A, BIRC2, FZD9, WNT16, GRK3, SPRY2, PRICKLE1, CCND1, SOCS6, RPS6KA4, CDC42, VTCN1, ITPR1, HTR7, VDR, AP2M1, ATP2B1, NECTIN1, SLC17A7, MAP2K1, RAB11B, ACTG2, CSNK1A1, LAMA3, CLCF1, HSPB1, WNT7A, CD86, GP5, DYNC1LI1, VCAM1, RALA, COX6B1, PPARD, SPRY4, BIRC3, MAPK13, JAG1, GABRG2, ARAF, UQCRFS1, ALDOA, SLC40A1, CLCN2, ARHGEF1, ATF2, SLC9A6, GHR, DYNLL2, TRAF1, STK36, TRPV6, CSF3, COL5A1, MAP3K5, PIAS4, NRCAM, RALBP1, PVR, CSNK1G2, PLCB3, GNG11, PDGFC, NRXN2, MAPK12, SLC30A1, COX10, JAM3, LAMB3, CCL27, CASP7, CAMKK2, CXCL10, SPRY1, CLDN15, NHERF2, AKT2, PFKFB4, GAS1, GNA11, GNG12, WNT5B, GABRG1, ITGAM, PIK3CD, AGRN, MT2A, WNT3, HMOX1, TCF7L1, PPP3CA, CRK, AQP3, RGL1, RASSF1, IL12RB1, NFKBIB, DCTN2, PLCG1, INPP5D, AFDN, CACNA2D1, NFASC, HLA-G, SCNN1B, ITGAV, NOTCH3, HHIP, CAMK2B, ATP6V1H, PPP2R3A, CLDN3, MAML3, DTX4, SIGLEC1, FGFR1, JAM2, ITGB1, PRKCE, RALB, COX4I1, IFNB1, TNFRSF1A, CPOX, GNB3, NLGN2, GABRE, MPZL1, CREB1, ADCY9, FGF13, FOXO4, DTX1, FADD, SOCS7, ADORA2A, LAMB1, CAMK2D, TRPM2, RELA, RFNG, STX2, PDK1, NOTCH1, MYL6, TNC, AP2B1, PDGFRB, MAP2K3, GSK3B, CCL5, IL15, TYK2, JUNB, TLR4, IL7, JAK2, PDGFRA, SLC26A6, CLDN9, FGFR4, STAT5B, ADORA2B, EPRS1, RAC2, ARNT, TRADD, PAK3, LAMA2, KIT, SDC1, CFLAR, DAGLA, RAB3A, HLA-DRA, ITGA4, PIAS3, HLA-DPA1, PARD3, NOX1, WNT5A, TAB2, CACNA1C, ITGA5, TRAF5, CSNK1G1, SERPINE1, PPP1R12C, ATP6V0D1, GLG1, THBS2, RASGRF1, IFNAR1, MAG, PIK3CB, CACNG4, ATP6V0A1, CPLX1, BLVRA, PDHA1, FZD5, GUCY1A2, COX7C, ICAM1, FZD2, COL3A1, RUVBL1, FGFR3, CACNA2D4, GUSB, HDAC2, PDPK1, CDH4, TNFAIP3, CALML3, NCAM1, DLL1, CYC1, NCSTN, MAPK14, MET, PRICKLE2, ADRB1, NTNG2, PLCB2, PAK2, CREB5, EFNA1, KCNJ2, CASP3, MPZ, CCL2, RAP1B, RAB23, NLK, PPP2R2B, CLTB, ATP1A1, GAPDH, UQCR10, PLA2G12A, PTPN11, SPHK1, PRLR, MEF2C, PPP1R12A, PPP2R1A, PLD2, CDH2, IL6ST, NEDD4L, ATP7A, ANGPT4, AGT, PXN, PDCD1LG2, RPS6KB1, CD44, UGT1A6, CSNK1D, HK2, ATOX1, ATP2A2, ITCH, MAPK11, COL4A1, ELK1, PLCB1, EIF4EBP1, LEPR, FZD6, WNT10B, TPM2, IRF1, ROCK2, EPHA2, IL20, VANGL1, ADRA1A, IL13RA1, FZD8, PDGFA, OXTR, EGLN1, FN1, RASA2, SOCS2, MAPKAPK2, GNB5, PAK6, PRKAA1, ELOC, RGL2, IL4R, COL4A6, GNA13, ADCY6, SLC2A1, CXCL14, MME, FGF5, RASAL3, CLDN18, ATF4, NAPA, NECTIN2, SPRED1, TBL1X, COX7B2, TRPM7, DVL3, FZD10, CSNK2A1, FZD7, IKBKG, PDGFB, CP, BAMBI, ITGA11, COL6A1, NCOR2, PIK3R3, DLL3, KCNE1, CSF2, GP1BA, TNXB, PPP3CB, MT1E, LEF1, GNA12, PGK1, RASGRP1, TCF7, RAC3, PRKCD, TRAF2, JUN, APH1B, DYNC2H1, ATP1B3, RAPGEF5, FTH1, NEO1, FGF1, PPP2R5D, THBS1, CXCL12, MAGI2, DNM1L, LRP6, CACNG7, FECH, HLA-DPB1, UROD, MYLK, TNFRSF11A, COL1A1, STEAP2, NFATC2, CDH15, KCNMA1, SLC9A1, CXCL11, ACTC1, SDC3, FOXO3, CSF1R, ARHGEF11, RPS6, NKD1, IRS1, RASGRF2, GNB2, MAP2K4, NFATC1, CCL26, CACNB4, SLC5A1, GABRQ, RAB5B, RYR2, CREB3L1, ITGA1, THBS3, LHB, CACYBP, ANPEP, ESR1, NOTCH4, UNC13B, TAB3, HLA-C, SGK1, CACNG6, SFRP1, CXCL1, ELOB, RIPK1, ITGB2, NPR1, LFNG, SDC4, MYC, SNAP25, NSF, MGLL, CCL22, EP300, IFNAR2, ARHGDIB, PPP2R2C, WNT9A, COL5A3, STK4, ACTB, UNC13A, IL20RA, CCL28, LAMB2, PRKACB, MYH11, SUFU, GRK7, MT1X, COX8A, ATP6V0E2, TPM3, REN, GRK6, RAMP1, APC2, PREX1, STAT4, IL22RA1, RASAL1, HLA-B, GABRA3, CD274, KAT2B, IL21R, AP2A2, EIF4E2, ATP2B4, HMBS, CPA3, CTNNB1, ARRB1, NGFR, IL18R1, TBK1, AP2S1, ITGB6, ENO2, BRAF, PGAM5, PLCB4, IL24, NUMBL, AXIN2, DNM2, FGR, OSMR, TIAM1, UQCRQ, MYL9, JAK1, HLA-DOB, PLAAT3, ROCK1, CCL20, FRAT2, SELL, PRKAG1, ITGB7, SCNN1G, PLA2G2A, GABRP, STAT3, RPS6KB2, SELPLG, PRKAA2, PORCN, OCLN, SLC39A4, MAP2K2, FGF11, RYR1, CLTA, SHC3, PPP2R2A, CBL, UQCRC2, SDC2, TH, SLC8A1, CDKN1B, DKK1, IFNGR2, IL13RA2, TCF7L2, ITGA7, GNB4, CCR7, MAP2K6, ATP6V1B1, CCND3, CD276, MAPK7, PRKAG2, BAD, CNTN1, NECTIN3, ACE2, TIMP1, HSD11B2, STAT6, RHOA, SFN, CD99L2, DCTN5, ITGA2B, GRK5, MT1G, CTSA, HSPG2, IL2RG, LRRC4B, COL6A3, PTGS2, WNT2B, CASP10, CXCL8, HLA-DQB1, CCR10, SPHK2, KAT2A, CD8A, PPP2R1B, FAAH, EXOC2, STAM2, LAMA4, CD40, CACNA2D3, GPC4, HRAS, FOSL1, CTBP2, KITLG, COX5A, SPRED2, COMP, SOCS1, CAMKK1, SHC1, CLTC, IGF1R, SPRED3, STAT1, HMMR, EGLN2, CXCR2, MT1F, CAMK2A, ITGA6, ADCY7, SCN1B, MAPKAPK3, VAV2, NRAS, MAPK3, ATP6V0A4, CLDN4, EIF4E, PRKCQ, CTNNBIP1, GLI2, CD47, BCL2L1, PTPRM, CNTF, COL1A2, APH1A, CACNA2D2, CREM, ATP6V1E2, UQCRC1, MYL6B, GLI1, NLN, TBL1XR1, EARS2, ATP2B3, FGFR2, MAPK10, ZIC2, IL15RA, CD22, PPP2CB, MYLK4, KCNJ12, COX6C, TAB1, RASAL2, HDAC1, ANGPT1, GNAO1, GNAI2, PPP2CA, TNF, HMOX2, IL20RB, PPP2R5B, ATP6V1F, GAB1, MAPK8, GUCY1B1, FZD4, DTX2, CXCL3, IL12RB2, GNG10, PLCE1, CALCRL, CREB3L3, AXIN1, CUL2, CACNB3, IL11, VEGFB, TNN, PLA2G6, PAK4, SYNGAP1, MRAS, EDN1, STX1B, CDH3, WNT6, SMO, SPN, SENP2, COL27A1, DVL2, SKP1, MYL2, MAML2, TFRC, CBLB, ARHGEF12, COL11A1, COL4A4, TF, DAAM2, LAMA1, ITGA3, TCIRG1, STAT2, CNTNAP1, ARRB2, WNT3A, DTX3L, IL1B, PFKFB3, CREB3L2, LYN, BLVRB, IL12A, TP53, ITGA10, NCAM2, PSEN2, CADM3, BCAR1, LAMC1, NR3C2, WNT11, SOCS5, CLDN1, PPP3R1, ADAM17, ITPR2, ABL1, RAC1, PFKL, DNM1, CD36, PLA2G4B, MMP7, COL6A2, CACNA1S, RASSF5, HKDC1, CXCL9, CADM1, AVPR1A, CAMK1, RASGRP3, FGF19, MLKL, PRKAB2, ATP1B1, CALML5, LAMC2, TNFRSF1B, BCL2, NGF, NF1, PPP1R12B, STXBP1, IFNGR1, L1CAM, HCCS, F11R, KSR1, CLDN23, DTX3
Column: 41598_2017_19010_MOESM14_ESM.xlsx-ZsG_vs_LN1-Unnamed_230
Caption: of each CoGE related to each 8 + 2 hallmarks. See also Supplementary Tables **7A**  Supplementary table 7A

Paper: PMC5792437 (part 48 of 66)
